Paper: PMC8097053 (part 1 of 2)
Gene lists read by software from the paper's tables and supplementary files (Rummagene). Names were converted to human gene symbols, whatever the organism studied; row order is not kept.

Column: Table_2.xlsx-Table_S2-gene
Caption: p-value for each cluster in comparison to all other clusters ( Figure S1 and **Table S2**)  Top 10 differentially expressed genes (scRNA-seq clustermarker) according to highest log fold change ordered by smallest adjusted p-value using Wilcoxon Rank Sum Test with Bonferroni correction for each cluster, as compared to the rest of the dataset in all sequenced skin cells  Click here for additional data file
Genes (160): A2M, ACTA2, ADH1B, ADIRF, APOD, AQP1, AREG, BANK1, BATF, BIRC3, C1QA, C1QB, C1QC, C1S, CALD1, CASP8, CCL13, CCL17, CCL18, CCL21, CCL22, CCL4, CCL5, CCR7, CD14, CD37, CD7, CD79A, CD79B, CD83, CD8A, CD8B, CFD, CLDN5, CLIC3, CLU, COXFA4L2, CSTA, CTSK, CTSS, CTSW, CXCL12, CXCL14, CXCL2, CXCL3, CXCL8, DCN, DUSP2, DUSP6, DUT, EBI3, EFEMP1, FABP4, FCER2, FCGR3A, FCMR, FCN1, FSCN1, GNLY, GZMA, GZMB, GZMH, GZMK, H2AZ1, H4C3, HLA-DPA1, HLA-DPB1, HLA-DQA1, HLA-DRA, HLA-DRB1, HMGB2, HMGN2, IFI27, IFITM3, IFNG, IGFBP6, IGFBP7, IL13, IL22, IL32, IL7R, ISG20, ITGB1, ITK, ITM2C, KLRB1, KRT14, KRT16, KRT17, KRT5, KRT6A, LAIR2, LAMP3, LDHB, LGALS2, LGALS7B, LILRB1, LILRB2, LST1, LTA, LTB, LUM, LY6D, LYPD2, MACF1, MAL, MGP, MKI67, MMP9, MMRN1, MNDA, MS4A1, MS4A7, MYL9, NBAS, NCF1, NKG7, NKTR, NOSIP, NTS, NUB1, OGT, PGM2L1, PLAUR, PLBD1, PLTP, PLVAP, PRF1, PTPRCAP, RAMP2, RBP7, RGS5, RNASE1, S100A12, S100A2, S100A7, S100A8, S100A9, SELENOP, SERPINA1, SFN, SPARC, SPARCL1, SPOCK2, STMN1, SYNE2, TAGLN, TCL1A, TFF3, TFPI, TM4SF1, TNF, TUBA1B, TUBB, TXN, UBE2C, VCAN, VWF, WARS1, ZAP70

Column: Table_11.xlsx-TABLE_S11-gene_short_name
Caption: branching (“cell fate 1” versus “cell fate 2”), 500 genes fulfilled this criterion ( **Table S11**)  Genes with branch dependent changes in gene expression according to branched expression analysis modeling (BEAM) from the R package Monocle. Only genes with a q-value <10-6 and expressed in more than 10 cells are shown in the table and in Figure 6D (500 genes)  Click here for additional data file
Genes (478): ABCE1, ACTB, ADAR, ADD3, ADTRP, AHI1, AHR, AIRE, ALOX5AP, ANKRD28, ANKRD37, ANXA1, AREG, ARHGAP18, ARHGAP30, ARHGAP45, ARHGEF1, ARID5A, ARL4D, ARL5B, ARRB2, ASXL1, ATF3, ATP1A1, ATP5F1E, ATP5ME, ATP5MK, BAG3, BATF, BBLN, BBS12, BCL2A1, BCL2L1, BCL3, BCL6, BHLHE40, BIN1, BIRC3, BLVRA, BRD2, BTG1, BTG2, BTG3, BTLA, BTN3A2, BTN3A3, C12orf57, C12orf75, C16orf54, C1GALT1, CACYBP, CALCOCO1, CAPG, CAST, CCL5, CCND3, CCR7, CD2, CD44, CD69, CD74, CD80, CD83, CD9, CD99, CDC25B, CDC42SE1, CDKN1A, CEP350, CIRBP, CKS2, CLIC1, CLK1, CLU, CORO1B, COX7C, COX8A, CREM, CRIP1, CSF2, CSKMT, CSRNP1, CTLA4, CUL9, CXCR4, CYSTM1, CYTIP, DAD1, DDIT3, DDIT4, DGKD, DHCR24, DLX2, DNAJA1, DNAJA4, DNAJB1, DNAJB6, DNPH1, DUSP1, DUSP10, DUSP2, DUSP4, DUSP5, E2F2, EDARADD, EGR2, EGR4, EIF2AK1, EIF3A, ELOC, EPN1, EPRS1, ESYT1, F5, FABP5, FASLG, FBXL5, FDX1, FKBPL, FLI1, FLNA, FLOT1, FLOT2, FLT3LG, FOS, FOSB, FUT7, FXYD1, FXYD5, FYTTD1, GADD45B, GADD45G, GAPDH, GBP1, GBP4, GCC2, GEM, GIMAP5, GIMAP6, GIMAP7, GK, GLA, GLUD1, GNG2, GPATCH4, GPR146, GSTA4, GTF3A, H1-3, H1-4, H2AC19, H2AC25, H2AX, H2AZ1, H2BC11, H2BC12, H3-3B, HCFC1R1, HCST, HERPUD1, HEXIM1, HLA-DQA1, HLA-DRB1, HMHB1, HPGDS, HRH2, HSF1, HSP90AA1, HSP90AB1, HSPA1A, HSPA1B, HSPA2, HSPA6, HSPA8, HSPB1, HSPE1, HSPH1, ICAM1, ICAM2, ICOS, ID2, IER2, IER5, IFNG, IFRD1, IGFLR1, IL10RA, IL13, IL16, IL1R1, IL21, IL22, IL26, IL4, IL6R, IMPDH1, INSIG1, ITGA6, ITGB1, ITGB2, ITGB7, ITM2A, JAK1, JAKMIP1, JAML, JMJD6, JUN, JUNB, JUND, KCNA3, KDELR2, KDM6B, KIF2A, KLF10, KLF2, KLF6, KLHDC2, KLRB1, KRT7, LAIR2, LARS1, LBR, LDHA, LGALS1, LMNA, LRRC4C, LTA, LTB, LY6E, LY96, M6PR, MAP3K8, MARCHF3, MCUB, MED16, METTL9, MFNG, MIF, MT2A, MTHFD2, MXD1, MYADM, MYEOV, MYL6, MYLIP, MYO1F, NAB2, NABP1, NAMPT, NBAS, NDFIP2, NDUFA3, NDUFB1, NEU1, NFKBIA, NFKBID, NFKBIZ, NHERF1, NINJ2, NPY, NR3C1, NR4A1, NR4A2, NR4A3, NRROS, NTAQ1, NUB1, NUCB2, OPTN, OSBPL8, OST4, P2RY8, PARP9, PDCL3, PET100, PFKFB3, PFKL, PGM2L1, PHLDA1, PHLDA2, PHTF2, PI16, PIK3CD, PIK3R1, PIM1, PIM3, PLIN2, PLSCR3, PNPLA2, POLR2L, POMP, PPM1G, PPP1R15A, PRDX1, PRELID1, PRKCQ, PRKDC, PRMT9, PSIP1, PTGER4, PTMA, PTTG1, PUM1, PXN, RAB11A, RAB11FIP1, RAB27B, RAB37, RAB4A, RAB5IF, RAP1GAP2, RASA3, RASGRP2, RASL11A, RBL2, RBM17, RCSD1, REL, REXO2, RGCC, RGS1, RGS16, RGS2, RHBDD2, RHOBTB3, RHOH, RIPOR2, RNF19A, ROMO1, RPAP2, RPL22, RPL22L1, RPL23, RPL24, RPL28, RPL34, RPL35A, RPL36, RPL37, RPL37A, RPL38, RPL39, RPL41, RPS21, RPS26, RPS27, RPS28, RPS29, RRP1B, RSRP1, RTP4, S100A4, S100A6, S1PR1, S1PR4, SAMD9L, SAMSN1, SAT1, SCAMP2, SCG2, SCML1, SDC4, SELL, SELPLG, SEMA3G, SEMA4A, SERTAD1, SERTAD2, SFMBT2, SFXN1, SGK1, SH2D1A, SH3BP1, SH3BP5, SHARPIN, SHFL, SIGIRR, SIGMAR1, SIK1, SKIL, SLAMF1, SLC25A24, SLC25A5, SLC2A3, SLC38A2, SLFN5, SMAGP, SMARCC1, SMCHD1, SOCS1, SOCS3, SOD1, SPAG1, SPCS1, SPNS3, SPTAN1, SQSTM1, SRGN, SRPK2, SRSF2, SRSF4, SRSF7, ST6GAL1, ST8SIA4, STAT1, STAT3, STK17B, STK38, STMN3, STX11, SUN2, SUSD3, SYNE2, SYNRG, SYTL3, TAF4B, TAOK3, TAP1, TCF7, TENT5C, TES, THOC3, TIMP1, TIPE2, TLE5, TMA7, TMEM243, TMEM258, TMSB4X, TNF, TNFAIP3, TNFRSF12A, TNFRSF18, TNFRSF4, TNFSF10, TNFSF11, TNFSF14, TOB1, TRA2A, TRADD, TRAF3IP3, TRIB1, TRIB2, TSEN34, TSHZ2, TSPAN14, TTC29, TUBA1C, TUBB2A, TUBB4B, UBB, UBC, UBE2J2, UBE2L6, UBTF, UNC119, USP48, UTRN, VCL, VIM, VPS13C, VPS4A, VSIR, WSB1, XAF1, XCL1, XCL2, XRCC5, ZC3H12A, ZC3H12D, ZC3H13, ZFAND2A, ZFP36, ZFP36L1, ZNF331, ZNF574, ZNF80, ZNRF1

Column: Table_8.xlsx-Cluster_TC-1_LN_vs_skin-Unnamed_0
Caption: in malignant cell from skin ( Figures 4C, D , Figures S3A, B and **Table S8**)  Differential gene expression analysis within cell types of scRNA-seq analyses as defined by logFC>|0.25| and adjusted p-value<0.05, using Wilcoxon Rank Sum Test and Bonferroni correction. Comparison of lymph node (LN) vs skin, and skin vs blood (PBMC) samples within cluster TC-1  Click here for additional data file
Genes (213): ACTB, ADAM19, AHR, ALOX5AP, ANKRD28, ANP32B, ANXA1, ANXA2, ARF5, ARHGAP45, ASB2, ATP2B1, ATP5MG, BATF, BBLN, BHLHE40, BIRC3, BTG2, BTN3A1, BTN3A2, BTN3A3, CAPG, CCDC14, CD2, CD3D, CD3E, CD3G, CD44, CD83, CD99, CDC25B, CDC42SE1, CDKN1A, CELF2, CLIC1, CLU, COX8A, CRIP1, CRIP2, CSE1L, CSK, CSRNP1, CXCR4, CYTIP, DDIT4, DDX39B, DDX5, DUSP10, DUSP2, DUSP4, EHD4, ELOC, EMP3, ENO1, EVL, FRMD4B, GAPDH, GBP4, GCC2, GIMAP2, GIMAP6, GIMAP7, GK, GUK1, H2AC19, H3-3B, H4C3, HLA-A, HLA-B, HLA-C, HSP90AA1, HSPB1, ICAM1, ICAM2, ID2, IL13, IL16, IL1R1, IL22, IL32, IL6R, INSIG1, ITGAL, JAML, KLF10, KLF2, KLF6, KRT7, LAIR2, LAX1, LCK, LDHA, LDLR, LGALS1, LGALS3, LIMD2, LMNA, LTB, LUC7L3, M6PR, MCL1, MIF, MT-ATP6, MT-ATP8, MT-CO1, MT-CO2, MT-CO3, MT-CYB, MT-ND1, MT-ND2, MT-ND3, MT-ND4, MT-ND4L, MT-ND5, MT2A, MTHFD2, MYADM, MYC, MYL6, MYO1F, NAMPT, NBAS, NCOR2, NDFIP2, NFKBIA, NFKBID, NHERF1, NME2, NMT1, NR4A1, NRROS, PFN1, PGK1, PGM2L1, PHLDA1, PIM3, PLP2, POMP, PPDPF, PPIA, PPP1R15A, PRDX1, PRKCH, PTK2B, PTPN6, PXN, RAB11A, RAB11FIP1, RASGRP2, RASSF1, RBM3, REL, RGS1, RGS16, RGS18, RGS3, RPL22L1, RPS27, RPS29, S100A10, S100A11, S100A4, S100A6, S1PR1, SAMD9L, SAMSN1, SASH3, SELL, SFXN1, SGSM3, SH2D1A, SH3BGRL3, SIGIRR, SIRPG, SNRPN, SNX20, SPINK2, SRGN, ST6GAL1, STK17B, STK38, STMN3, STX11, SUN2, SYTL3, TAGLN2, TBC1D10C, TC2N, TCF7, TEFM, TES, TIMP1, TMBIM1, TMC8, TNFAIP3, TNFRSF10A, TNFRSF18, TNFRSF4, TNFSF14, TRAF3IP3, TRIB2, TRIM22, TRIM56, TSHZ2, TSPAN13, TXN, UBC, VDAC1, VIM, ZFAND2A, ZFP36, ZFP36L2, ZNF766

Column: Table_8.xlsx-Cluster_TC-1_skin_vs_PBMC-Unnamed_0
Genes (731): ACAP2, ADAR, ADD3, ADH5, AHI1, AHNAK, AHR, AIRE, ALKBH7, ALOX5AP, AMD1, ANKRD28, ANKRD37, ANXA1, ANXA11, AP1S2, APBB1IP, ARF1, ARHGAP15, ARHGAP30, ARHGAP45, ARHGEF1, ARID5A, ARL2BP, ARL5B, ARPC1B, ARPC5L, ARRB2, ASXL1, ATF3, ATF4, ATF7IP, ATM, ATP1A1, ATP5F1E, ATP5IF1, ATP5ME, ATP5MG, ATP5MK, ATRX, AURKAIP1, BAG3, BAK1, BATF, BAZ1B, BBS12, BCL2A1, BCL2L1, BCL6, BHLHE40, BIN1, BIRC3, BIRC6, BLVRA, BPTF, BRD2, BTG1, BTG2, BTG3, BTLA, BTN3A1, BTN3A2, BTN3A3, C12orf75, C16orf54, C21orf91, C9orf78, CACYBP, CALM1, CALM2, CAMK4, CANX, CAPG, CAPN2, CASP8AP2, CAST, CBX3, CCL5, CCM2, CCND2, CCND3, CCNDBP1, CCR10, CD109, CD2, CD3G, CD40LG, CD44, CD47, CD52, CD63, CD69, CD82, CD83, CD9, CD99, CDC14A, CDC25B, CDC42, CDC42EP3, CDC42SE1, CDK6, CDKN1A, CELF2, CEP350, CHST12, CIRBP, CKS2, CLEC2D, CLIC1, CLK1, CLU, CNBP, CNPPD1, COL9A2, CORO1B, COX17, COX20, COX7A2L, COX7C, COX8A, CREM, CRIP1, CSDE1, CSF2, CSKMT, CSRNP1, CST7, CTLA4, CTSC, CTSS, CUL9, CXCR3, CXCR4, CYCS, CYFIP2, CYSTM1, CYTIP, DAAM1, DAD1, DDIT3, DDIT4, DDX17, DNAJA1, DNAJB1, DNAJB6, DNMT1, DNPH1, DOCK10, DOK2, DRC9, DSTN, DTX3L, DUSP1, DUSP10, DUSP2, DUSP4, ECH1, EDARADD, EEF2, EEPD1, EFCAB14, EGLN2, EHD4, EIF2AK1, EIF3A, EIF3F, EIF3G, EIF4A1, EIF4B, EIF5, ELOC, EMB, ENO1, ENTPD1, EPB41, EPN1, EPRS1, ERAP2, ERN1, ERP29, ESYT1, ETS1, EVI2B, EVL, FABP5, FAM13A, FAM177A1, FAM3C, FASLG, FBXL5, FDFT1, FDX1, FGD3, FILIP1L, FLI1, FLNA, FLOT1, FLOT2, FLT3LG, FNBP1, FNBP4, FNDC3B, FNTA, FOS, FOSB, FRMD4B, FTL, FUS, FUT7, FXYD1, FXYD5, FYTTD1, GADD45B, GADD45G, GAPDH, GBP1, GBP4, GCC2, GEM, GET4, GIMAP1, GIMAP2, GIMAP5, GIMAP6, GIMAP7, GK, GLA, GLG1, GLUD1, GNG2, GNLY, GPR65, GRK6, GSTA4, GTF3A, H1-2, H1-3, H1-4, H2AJ, H2AX, H2AZ1, H2BC11, H3-3B, HCST, HDAC9, HERPUD1, HEXIM1, HLA-C, HLA-DPA1, HLA-DPB1, HLA-DQA1, HLA-DQB1, HLA-DRB1, HMGB2, HPGDS, HRH2, HSF1, HSP90AA1, HSP90AB1, HSPA1A, HSPA1B, HSPA2, HSPA6, HSPA8, HSPB1, HSPE1, HSPH1, ICAM1, ICAM2, ICOS, ID2, IDH2, IDI1, IDS, IER2, IER5, IFITM1, IFNG, IFRD1, IGFLR1, IKZF1, IL10RA, IL13, IL16, IL1R1, IL21, IL22, IL26, IL4, IL6R, IL7R, IL9R, IMPDH1, INSIG1, IQGAP2, IRF2, ISCU, ISG20, ITGAL, ITGB1, ITGB2, ITGB7, ITM2A, ITM2B, ITSN2, JAK1, JAKMIP1, JAML, JMJD6, JTB, JUN, JUNB, JUND, KCNA3, KDELR2, KDM6B, KIF2A, KLF10, KLF2, KLF6, KLHDC2, KPNA2, KRAS, KRT7, LAIR2, LARS1, LAT, LBR, LCP1, LDHA, LGALS1, LGALS3, LIMD2, LIME1, LITAF, LMNA, LOC102724023, LTA, LTB, LY6E, LY96, M6PR, MAD1L1, MAF, MAF1, MAP1LC3A, MAP3K8, MAP4, MAPRE2, MAT2B, MBP, MCUB, METTL9, MFNG, MIA3, MICOS10, MKRN1, MOB2, MORC3, MPRIP, MSN, MT-ATP6, MT-CO1, MT-CO3, MT-CYB, MT-ND4, MT-ND4L, MT-ND5, MT-ND6, MT1E, MT1X, MT2A, MTCH1, MTHFD2, MTIF3, MYADM, MYH9, MYL6, MYO1F, MZT2A, NAAA, NABP1, NAMPT, NBAS, NCBP2AS2, NDFIP2, NDUFA1, NDUFA12, NDUFA3, NDUFB1, NDUFB9, NDUFV2, NEU1, NFATC3, NFKB2, NFKBIA, NFKBIB, NFKBID, NFKBIZ, NHERF1, NIBAN1, NIN, NINJ1, NINJ2, NIPBL, NOSIP, NPY, NR3C1, NR4A1, NR4A2, NR4A3, NRROS, NSD3, NUB1, NXT1, OCIAD2, OGDH, OPTN, OSBPL8, P2RY8, P4HB, PABPC1, PAGE5, PAK2, PARP1, PARP9, PCBP2, PET100, PFKFB3, PFKL, PGM2L1, PHF3, PHLDA1, PHLDA2, PHTF2, PI16, PIK3CD, PIK3R1, PIKFYVE, PIM1, PIM2, PIM3, PKM, PLAAT4, PLIN2, PLSCR3, PNPLA2, POLR2L, POLR3GL, POMP, PPM1G, PPP1R12A, PPP1R15A, PPP2R5C, PPP3CC, PPP4R3B, PRDX1, PRELID1, PRF1, PRKAR1B, PRKCH, PRKCQ, PRKDC, PSMB10, PSMB8, PSMB9, PSME1, PSME2, PTGER4, PTMA, PTPN6, PTPN7, PTPRC, PTTG1, PXN, R3HDM4, RAB11A, RAB11FIP1, RAB27A, RAB27B, RAB29, RAB37, RAB5IF, RAD21, RASA2, RASA3, RASAL3, RASGRP2, RB1CC1, RBL2, RBM17, RBM3, RBM8A, RBPJ, RCSD1, REL, RESF1, REXO2, RGCC, RGL4, RGS1, RGS10, RGS14, RGS16, RGS19, RGS2, RHBDD2, RHOH, RIC8A, RIN3, RIPOR2, RNASEH2B, RNASET2, RNF138, RNF149, RNF167, RNF19A, RNF214, ROMO1, RPL13, RPL22L1, RPL23, RPL3, RPL36, RPL37, RPL37A, RPL38, RPL39, RPL41, RPL8, RPLP0, RPS2, RPS21, RPS27, RPS29, RPS3A, RPS6KA1, RPSA, RRP1B, RSRP1, RUNX3, S100A11, S1PR1, S1PR4, SAMD3, SAMD9, SAMD9L, SAMHD1, SAMSN1, SAT1, SAXO6, SCAMP2, SCG2, SDC4, SDCBP, SELENOK, SELL, SELPLG, SEM1, SEPTIN9, SERTAD1, SERTAD2, SETX, SF3B1, SF3B2, SFMBT2, SFXN1, SGK1, SH2D1A, SH2D2A, SH3BP1, SH3BP5, SHFL, SHISA5, SIGIRR, SIGMAR1, SKIL, SLA, SLAMF1, SLAMF6, SLC1A5, SLC25A24, SLC25A39, SLC2A3, SLC38A2, SLC3A2, SLC44A2, SLFN5, SMAGP, SMARCA5, SMARCC1, SMC6, SMCHD1, SNRPF, SNX10, SNX20, SNX3, SOCS1, SOD1, SP110, SPCS1, SPN, SPTAN1, SQSTM1, SRGN, SRPK2, SRPRA, SRSF2, SRSF4, SRSF5, SRSF7, SSR3, ST3GAL1, ST6GAL1, ST8SIA4, STAT1, STAT3, STK10, STK17B, STK38, STMN1, STMN3, STUB1, STX11, SUN2, SURF1, SYNE2, SYNRG, SYPL1, SYTL3, TAF1D, TAF4B, TAOK3, TAP1, TASOR, TAX1BP1, TBC1D10C, TBXAS1, TC2N, TCEA1, TCF4, TCF7, TENT5C, TES, TFRC, THEM4, THOC3, TIMP1, TLE5, TM2D3, TMA7, TMBIM1, TMC6, TMC8, TMED9, TMEM123, TMEM131, TMEM243, TMEM258, TMEM70, TMSB10, TMX4, TNF, TNFAIP3, TNFRSF18, TNFRSF1B, TNFRSF4, TNFSF10, TNFSF11, TNFSF14, TPP2, TPR, TPT1, TRA2A, TRADD, TRAF3, TRAF3IP3, TRANK1, TRAT1, TRIB2, TRIM21, TRIM22, TRIM69, TRPV2, TSC22D4, TSEN34, TSHZ2, TSPAN13, TSPAN14, TSPAN2, TTC29, TTC3, TUBA1B, TUBA1C, TUBB, TUBB2A, TUBB4B, UBASH3A, UBB, UBC, UBE2J2, UBE2L6, UBTF, UCP2, UNC119, UPF2, UQCRB, UTRN, VCL, VIM, VPS13C, VPS4A, VSIR, WAS, WASF2, WSB1, XAF1, XCL1, XRCC5, XRN1, ZC3H12A, ZC3H12D, ZC3H13, ZFAND2A, ZFP36, ZFP36L1, ZG16B, ZNF331, ZNF80, ZNRF1

Column: Table_9.xls-Cluster_NK_LN_vs_skin-Unnamed_0; Table_9.xls-Cluster_NK_LN_vs_skin-Gene
Caption: S2 , but did not show significant differences between skin and lymph nodes ( **Table S9**)  Differential gene expression analysis within cell types of scRNA-seq analyses as defined by logFC>|0.25| and adjusted p-value<0.05, using Wilcoxon Rank Sum Test and Bonferroni correction. Comparison of lymph node (LN) and skin samples within the NK cell cluster  Click here for additional data file
Genes (9): DENND2D, DUSP4, FTH1, ITGAL, KIR2DL4, KLF6, MT-ATP8, RASGRP2, ZFP36L2

Column: Table_6.xls-TABLE_S6_POS_vs_TC-2-elements
Caption: observed substantial transcriptomic differences between these three clusters ( Figures 3E, F , and **Table S6**)  Regulated genes (differentially expressed genes) corresponding to the Venn diagram in Figures 3E, F   Click here for additional data file
Genes (454): ACOT7, ACTB, AHI1, AHR, AIF1, ALDH2, ANP32E, ANPEP, ANXA2, AREG, ARL5B, ARL6IP1, ASF1B, ASPM, ATAD2, ATF3, ATF5, ATP5MF, ATP6V0B, ATP6V1F, BANF1, BATF, BCL2A1, BHLHE40, BIRC3, BIRC5, BTG2, C1QA, C1QB, C1QC, C5AR1, CACNA1A, CACYBP, CALM3, CAPG, CARHSP1, CBX3, CCL17, CCL3, CCL3L1, CCL4, CCL4L2, CCL5, CCNA2, CCNB1, CCNB2, CD14, CD1C, CD36, CD40LG, CD44, CD63, CD68, CD69, CD74, CD82, CD83, CD9, CDC20, CDCA7, CDCA8, CDK1, CDKN1A, CDKN3, CENPE, CENPF, CENPH, CENPK, CENPM, CENPU, CENPW, CFD, CHCHD2, CHMP1B, CIMAP1B, CKAP2L, CKS1B, CKS2, CLEC10A, CLEC4A, CLEC7A, CLSPN, CORO1B, COTL1, COX17, COX8A, COXFA4, COXFA4L3, CPVL, CRIP1, CRIP2, CSF1R, CSF2, CSF2RA, CSRNP1, CST3, CSTA, CTSB, CTSC, CTSH, CTSS, CTSZ, CXCL16, CXCL2, CXCL3, CXCL8, CXCR3, CYBB, CYCS, CYRIA, DBI, DDX39A, DEK, DHFR, DLGAP5, DMD, DNAJB1, DNAJB6, DNAJC9, DNMT1, DPYSL2, DRC9, DSE, DUSP1, DUSP10, DUSP2, DUSP4, DUSP6, DUT, DYNC2I2, EFHD2, ELOC, EMP1, ENO1, ENY2, EREG, F13A1, FABP5, FAM111B, FAM13A, FCER1G, FCGR2A, FCGR2B, FCGRT, FCN1, FEN1, FGL2, FGR, FOS, FOSB, FOSL2, FPR1, FPR3, FTH1, FTL, FUOM, G0S2, GADD45B, GAPDH, GINS2, GK, GLA, GNAI2, GNG5, GNLY, GPX4, GRINA, GRN, GSN, GSTP1, GTSE1, GZMM, H1-4, H1-5, H2AC14, H2AX, H2AZ1, H2AZ2, H3-3B, H4C3, HCK, HCST, HDAC9, HELLS, HIRIP3, HLA-DMA, HLA-DMB, HLA-DPA1, HLA-DPB1, HLA-DQA1, HLA-DQB1, HLA-DRA, HLA-DRB1, HLA-DRB5, HMGB1, HMGB2, HMGB3, HMGN2, HMOX1, HNRNPA2B1, HNRNPAB, HPGDS, HRH1, HRH2, HSP90AA1, HSP90AB1, HSPA1A, HSPA1B, HSPA6, HSPB1, HSPH1, ICA1, ICAM1, ID2, IDH2, IER3, IER5, IFITM1, IFITM2, IFITM3, IFNG, IGSF6, IL10, IL13, IL1B, IL1R2, IL1RN, IL21, IL22, IL26, IL32, IL4, IL4I1, INSIG1, IRF4, ISG15, JAML, JPT1, JUNB, JUND, KCNN4, KDM6B, KIF22, KIFC1, KIR3DL2, KLF4, KLF6, KLRB1, KNL1, KPNA2, KRT7, LAIR2, LDHA, LGALS1, LGALS2, LGALS3, LGALS9, LIG1, LILRB2, LMNA, LMNB1, LSM3, LST1, LTA, LYZ, MACROH2A1, MAD2L1, MAF, MAFB, MARCKS, MCM2, MCM3, MCM4, MCM5, MCM6, MCM7, MIDN, MKI67, MMP12, MMP19, MMP9, MNDA, MRC1, MRPL41, MS4A6A, MS4A7, MT-CO2, MT-ND2, MT-ND3, MT-ND4, MT1E, MT1F, MT2A, MTHFD2, MYADM, MYC, NAMPT, NASP, NBAS, NCAPH, NCF2, NFE2L2, NFKB1, NFKBIA, NFKBID, NFKBIZ, NINJ1, NPC2, NR4A1, NR4A2, NR4A3, NUCKS1, NUDT1, NUSAP1, PAGE5, PASK, PCLAF, PCNA, PDCD5, PEA15, PGAM1, PGM2L1, PHF19, PHLDA1, PHLDA2, PIM3, PKM, PKMYT1, PLAUR, PLEK, PLK1, PNRC1, POLR2L, POMP, PPIA, PPIF, PPIH, PPP1R15A, PRDX1, PRSS21, PSAP, PSMB2, PTMA, PTP4A3, PTPRE, PTPRN2, PTTG1, RAB31, RAC1, RALA, RAN, RANBP1, REL, RFC2, RGS1, RGS13, RGS16, RGS2, RNASE1, RNF130, ROMO1, RPA3, RPL22L1, RPL36, RPL39L, RRM1, RRM2, S100A10, S100A6, S100A8, S100A9, SAT1, SEM1, SERPINA1, SERTAD1, SFXN1, SGK1, SIVA1, SLC25A5, SLC43A3, SLC75A1, SLC7A11, SMC2, SMC4, SNRPB, SNRPD1, SNRPE, SNRPG, SNX10, SNX8, SOCS3, SOD2, SPCS1, SPI1, SPINT2, SRSF2, STMN1, STX11, SYNGR2, TAGLN2, TCF19, TCF4, TCF7, TGFBI, THAP2, THBD, TIGIT, TIMP1, TK1, TMEM106C, TMEM176A, TMEM176B, TMEM243, TMPO, TMSB4X, TNF, TNFAIP3, TNFSF13B, TNFSF14, TOP2A, TOX, TPI1, TPX2, TSHZ2, TSPAN13, TTC29, TUBA1B, TUBA1C, TUBB, TUBB2A, TUBB4B, TYMP, TYMS, TYROBP, U2AF1L4, UBC, UBE2C, UBE2T, UBXN11, UHRF1, USP1, VCAN, VEGFA, VIM, XCL1, YBX1, ZC3H12A, ZEB2, ZFAND2A, ZFP36, ZFP36L1, ZG16B, ZNF331, ZWINT

Column: Table_6.xls-TABLE_S6_NEG_vs_TC-2-elements
Genes (169): ACTG1, ADD3, APBB1IP, AQP3, ARHGAP15, ARHGDIB, ARL4C, ARRB2, ATP6V1G1, BIN1, BIN2, BTG1, C12orf57, CALHM2, CCDC85B, CCND3, CCR3, CD247, CD27, CD37, CD3D, CD3E, CD3G, CD5, CD52, CD6, CD7, CDC25B, CLEC2B, CNN2, CRBN, CTSW, CYBA, DDX17, DENND2D, DSTN, EEF1A1, EEF1D, EEF2, EIF3F, EIF3L, EIF4B, ERGIC3, ERN1, ERP29, EVI2B, EVL, FAU, FCMR, FTL, FXYD5, GBP1, GBP5, GIMAP1, GIMAP4, GIMAP7, GLG1, GLIPR1, GLUL, GPR183, GPSM3, GRAP2, GSTK1, GSTP1, GYPC, GZMA, H1-3, HLA-E, HNRNPA1, HNRNPF, HOPX, IL10RA, IL7R, INPP4B, ISG20, ITGB1, ITM2B, ITM2C, LAPTM5, LCK, LDHB, LEPROTL1, LIMD2, LIMS1, LITAF, LMO4, LRRFIP1, LTB, LY6E, M6PR, MAL, MGAT4A, MYH9, N4BP2L2, NKG7, NMRK1, NOP53, NOSIP, OSTF1, P4HB, PABPC1, PAG1, PBXIP1, PCBP2, PDCD1, PDE3B, PDE4B, PFDN5, PI16, PIK3IP1, PIM2, PLSCR3, PNRC1, PPIB, PRDM1, PRDX2, PRF1, PTGDR2, R3HDM4, RESF1, RGS19, RHOF, RIPOR2, RNASET2, RPL10, RPL11, RPL13, RPL13A, RPL3, RPL30, RPL4, RPLP0, RPLP1, RPS12, RPS14, RPS27, RPS3, RPS4X, RPSA, S1PR1, S1PR4, SAMD3, SAMHD1, SARAF, SELPLG, SLC2A3, SLFN5, SMCHD1, SORL1, SPOCK2, STING1, STK4, SUSD3, SYTL1, THEMIS, TLE5, TNFRSF14, TNFSF10, TPT1, TRADD, TRAF3IP3, TSC22D3, TSPAN14, TXN, TXNIP, UBE2J1, VAMP5, XBP1, ZFP36L2

Column: Table_10.xls-Cluster_TC-2_LN_vs_skin-Unnamed_0; Table_10.xls-Cluster_TC-2_LN_vs_skin-Gene
Caption: and TNFRSF18 (GITR) in skin compared to lymph node tissue ( Figure S3C and **Table S10**)  Differential gene expression analysis within cell types of scRNA-seq analyses as defined by logFC>|0.25| and adjusted p-value<0.05, using Wilcoxon Rank Sum Test and Bonferroni correction. Comparison of lymph node (LN) vs skin, and skin vs blood (PBMC) samples within cluster TC-2  Click here for additional data file
Genes (31): ANXA2, CDKN1A, CST7, DDIT4, DUSP4, FTH1, GAPDH, H3-3B, IL2RA, LDHA, LGALS1, LMNA, MAL, MT-ATP8, MT-CO1, MT-CO2, MT-CO3, MT-CYB, MT-ND1, MT-ND4, MT-ND4L, MT-ND5, NAMPT, RPL41, RPS29, S100A4, TNFRSF18, TRAF3IP3, TXN, VIM, ZFP36

Column: Table_10.xls-Cluster_TC-2_skin_vs_PBMC-Unnamed_0
Genes (241): ADD3, ADTRP, AHNAK, ANKRD37, APOLD1, AREG, ARHGAP15, ARHGAP30, ARID5A, ARPC1B, ARRB2, ATP1B1, BATF, BCL6, BIN1, BIN2, BIRC3, BLVRA, BRD2, BTG1, BTG2, BTG3, C12orf75, CAST, CCND3, CCR10, CCR6, CD2, CD52, CD69, CD7, CD83, CD8A, CDC25B, CDKN1A, CKS2, CLK1, CNN2, CORO1A, CRBN, CREM, CSK, CSRNP1, CST7, CTLA4, CUL9, CXCR4, CXCR6, CYBA, CYTIP, DDIT3, DDIT4, DNAJA1, DNAJB1, DSTN, DUSP1, DUSP10, DUSP2, DUSP4, EGR2, EIF1, EIF3A, EIF3K, EIF4B, EPB41, EVI2B, EVL, FLNA, FOS, FOSL2, FOXP3, FTH1, FXYD2, GADD45B, GBP1, GEM, GIMAP1, GIMAP2, GIMAP4, GIMAP6, GIMAP7, GLG1, GNG8, GPSM3, GSTK1, GZMA, H1-3, H2AZ1, H3-3B, HDAC1, HERPUD1, HLF, HSP90AA1, HSP90AB1, HSPA1A, HSPA1B, HSPA8, HSPH1, ICAM2, ICOS, IL10, IL10RA, IL13, IL17RA, IL1R2, IL21R, IL7R, ITGB1, ITGB2, ITGB7, ITM2B, JAK1, JUN, JUNB, KDM6B, KLF2, LAYN, LDHA, LDHB, LIMD2, LIME1, LMNA, LRRFIP1, LTA, LY6E, M6PR, MARCHF3, MBP, MCUB, MT-ATP6, MT-CO1, MT-CO2, MT-CO3, MT-ND1, MT-ND4L, MT-ND5, MYO1F, MYO1G, NAMPT, NDFIP2, NFKBID, NHERF1, NME2, NOSIP, NR4A1, NR4A2, NR4A3, P2RY8, PER1, PHLDA1, PHLDA2, PI16, PLAAT4, PLSCR3, PMAIP1, PPM1G, PPP1CA, PPP1R15A, PPP2R5C, PRELID1, PSMB10, PSMB9, PSME2, PTMA, PTPRC, R3HDM4, RACK1, RASA3, RASGRP2, RCSD1, RGS1, RGS2, RHOH, RIPOR2, RPL22L1, RPL38, RPL39, RPL41, RPS2, RPS21, RPS27, RPS29, RPS6KA1, RRP1B, RSRP1, RUNX3, S100A10, S100A11, S1PR1, S1PR4, SAMD3, SAMHD1, SAMSN1, SDC4, SELPLG, SERTAD1, SGK1, SH3BGRL3, SH3BP5, SHISA5, SLC2A3, SLC38A2, SLC3A2, SLFN5, SMCHD1, SPN, SRGN, SRSF5, STAT1, STK38, SYNE2, TBC1D10C, TENT5C, TGIF1, TLE5, TMC8, TMEM123, TMSB10, TNF, TNFAIP3, TNFRSF12A, TNFSF10, TRADD, TRAF3IP3, TRAT1, TSPAN14, TSPO, TSPYL2, TUBA1B, TUBB2A, TXNIP, UBB, UBC, UBE2L6, UGP2, ZC3H12A, ZFP36, ZFP36L1, ZNF331, ZNRF1, ZRANB2

Column: Table_5.xls-Cluster_TC-2_vs_cluster_TC-1-Unnamed_0
Caption: polyclonal, presumably benign CD4+ helper T-cells (TC-2) and clusters TC-1, TC-3 and TC-4 ( **Table S5**)  Differential gene expression analysis within cell types of scRNA-seq analyses as defined by logFC>|0.25| and adjusted p-value<0.05, using Wilcoxon Rank Sum Test and Bonferroni correction. Comparisons of cluster TC-2 vs cluster TC-1, cluster TC-2 vs cluster TC-3, and cluster TC-2 vs cluster TC-4 are shown  Click here for additional data file
Genes (887): ABLIM1, ABTB1, ACADVL, ACIN1, ACTB, ACTG1, ADA, ADD3, ADGRE1, ADK, AFAP1, AGTRAP, AHI1, AHR, AK3, ALKBH7, ALOX5AP, ANK3, ANKRD28, ANKRD37, ANKRD55, ANP32B, ANXA1, ANXA11, APBB1IP, APEX1, APP, AQP3, ARFGAP3, ARGLU1, ARHGAP9, ARHGDIB, ARHGEF3, ARL4C, ARL5A, ARL5B, ARL6IP1, ARPC4, ARPC5L, ARRB2, ATF3, ATG7, ATP5F1A, ATP5MC2, ATP5MC3, ATP5ME, ATP5MF, ATP6V0E1, ATP6V1G1, BACH1, BATF, BCAS3, BCL2A1, BCL2L1, BEX3, BEX4, BIN1, BIN2, BIRC3, BLVRA, BRD2, BST2, BTG2, BTLA, BUB3, BUD23, BUD31, C12orf57, C12orf75, C20orf204, CACNA1A, CACYBP, CALHM2, CALM2, CAMK4, CAPG, CASP1, CCDC50, CCDC69, CCDC85B, CCL5, CCND3, CCNDBP1, CCNI, CCR2, CCR3, CCR4, CCR8, CD151, CD200R1, CD247, CD27, CD3G, CD40LG, CD44, CD47, CD48, CD5, CD55, CD59, CD6, CD63, CD69, CD7, CD74, CD79B, CD82, CD83, CD99, CDC14A, CDC25B, CDCA7, CDK6, CDKN1A, CDKN1B, CDKN2A, CEP57, CHLSN, CIRBP, CISH, CKLF, CKS2, CLEC11A, CLEC2B, CLEC2D, CLK1, CLSTN3, CLTA, CLU, CMTM7, CNBP, CNN2, CNST, COMTD1, COPS6, COPS9, CORO1B, COX17, COX20, COX4I1, COX6C, COXFA4, CPNE3, CPT1A, CRACR2B, CRBN, CRIP1, CRIP2, CSDE1, CSF2, CSGALNACT1, CSKMT, CSRNP1, CST7, CTSB, CTSH, CTSS, CTSW, CUEDC2, CUL9, CXCR3, CXCR4, CXCR6, CYB561, CYBA, CYCS, CYSLTR1, CYSTM1, CYTIP, DAAM1, DAZAP2, DBI, DCK, DCXR, DDAH2, DDB2, DDIT4, DDX17, DDX24, DENND2D, DENND3, DGCR6L, DGUOK, DMD, DNAJA1, DNAJB1, DNAJB6, DNM3, DOCK10, DPEP2, DPM3, DPYSL2, DRC9, DSTN, DUSP1, DUSP10, DUSP2, DUSP23, DUSP4, EDARADD, EEF1A1, EEF1B2, EEF1G, EEF2, EEPD1, EIF1B, EIF2A, EIF2S3, EIF3A, EIF3D, EIF3E, EIF3F, EIF3H, EIF3L, EIF4B, EIF4E2, EIF5, ELF1, ELK3, ELOB, ELOC, EMP3, ENO1, ENTPD1, EPB41, EPC1, ERAP2, ERGIC3, ERP29, ERP44, ERVK3-1, ESYT1, ESYT2, ETHE1, ETV7, EVI2B, EVL, FAAH2, FABP5, FAM13A, FAM177A1, FAM3C, FAM50B, FASLG, FAU, FBXO44, FCMR, FGD3, FGFR1OP2, FILIP1L, FKBP11, FKBP1A, FLI1, FLOT2, FNDC3B, FOS, FOXP1, FTL, FUT7, FXYD5, FXYD7, FYB1, GABARAPL1, GABARAPL2, GADD45B, GALT, GARIN3, GBP1, GBP2, GBP4, GBP5, GGA1, GIMAP1, GIMAP2, GIMAP4, GIMAP7, GIMAP8, GK, GLG1, GLIPR1, GLIPR2, GLRX, GLUL, GNA15, GNAI2, GNAS, GNG10, GNG2, GNG5, GNLY, GOLGA8B, GORASP2, GPR146, GPR155, GPR183, GPSM3, GPX7, GRAP2, GSTA4, GSTK1, GSTO1, GSTP1, GTSF1, GYPC, GZMA, GZMM, H1-3, H1-4, H2AX, H2AZ1, H3-3B, H4C3, HAPLN3, HCST, HDAC1, HDAC9, HDLBP, HECTD1, HELB, HIGD2A, HK1, HLA-B, HLA-DPA1, HLA-DPB1, HLA-DQA1, HLA-DQB1, HLA-DRA, HLA-DRB1, HLA-DRB5, HM13, HMGB1, HMGN2, HMGN3, HNRNPA1, HNRNPF, HNRNPK, HOPX, HPGDS, HRH1, HRH2, HSD17B11, HSP90AA1, HSP90AB1, HSPA1A, HSPA1B, HSPA6, HSPB1, HSPE1, HSPH1, HVCN1, IAH1, ICA1, ICAM1, ICOS, ID2, ID3, IDS, IER2, IER5, IFITM1, IFITM2, IFNG, IFRD1, IGBP1, IKZF3, IL10RA, IL13, IL16, IL17RA, IL21, IL21R, IL22, IL26, IL32, IL4, IL4R, IL7R, IL9R, INPP4B, INPP5D, INSIG1, IQGAP2, IRF2BP2, IRF7, ISG15, ISG20, ITGA4, ITGB1, ITM2B, ITM2C, IZUMO4, JAK1, JAK2, JAML, JMJD6, JPT1, JUN, JUNB, JUND, KCNN4, KDELR1, KDM5B, KIF5B, KIR3DL2, KLF10, KLF13, KLF6, KLRB1, KLRD1, KRAS, KRT7, L1CAM, LAG3, LAIR2, LAPTM5, LAT2, LBH, LCK, LCP1, LDHA, LDHB, LDLR, LEF1, LENG8, LEPROTL1, LGALS1, LGALS3, LGALS9, LHPP, LIMA1, LIME1, LIMS1, LIMS2, LITAF, LMAN1, LMNA, LMO4, LRIF1, LRP10, LRRFIP1, LSM14A, LSM8, LTA, LTA4H, LTB, LTBP3, LY6E, M6PR, MAF, MAL, MAP1LC3B, MAT2B, MBNL1, MBNL2, MCRS1, MED15, MED16, METTL9, MFHAS1, MFNG, MGAT1, MGAT4A, MGMT, MIF, MIF4GD, MMADHC, MPST, MRPL41, MRPL43, MT-CO2, MT-ND2, MT-ND3, MT-ND4, MT-ND4L, MT-ND5, MT1E, MT1F, MT1X, MT2A, MTHFD2, MTIF3, MYADM, MYC, MYCBP2, MYH9, MYL12A, MYO1E, MZT2A, N4BP2L2, NACA, NAMPT, NBAS, NBDY, NCALD, NCF1, NCF4, NCOA4, NDFIP2, NDUFA10, NDUFA13, NDUFB1, NDUFB2, NDUFS5, NFATC3, NFKBIA, NFKBID, NINJ2, NKG7, NMRAL1, NMRK1, NOP53, NOSIP, NPDC1, NPY, NR4A1, NT5DC1, NUCB2, OAS2, ODF2L, OLA1, OPTN, ORAI1, ORAI2, OS9, OSBPL8, OSTF1, OXA1L, OXR1, P2RY8, P4HB, PABPC1, PAG1, PAGE5, PARP9, PARVG, PASK, PCBP2, PDCD1, PDE3B, PDE4B, PDE4D, PDIA3, PECR, PEPD, PET100, PFKFB3, PGGHG, PGLS, PGM2L1, PHB2, PHF3, PHLDA1, PI16, PIK3R5, PIM1, PIM2, PIM3, PKM, PLAAT3, PLEKHG5, PLP2, PLSCR3, PMVK, POLR1D, POLR2L, POMP, PPIA, PPIB, PPM1G, PPP1R15A, PPP1R2, PPP1R7, PRDM1, PRDX1, PRDX2, PRDX3, PRDX4, PRDX5, PRF1, PRKAR1B, PRKCB, PRKCH, PRKCQ, PRSS21, PSAP, PSMB8, PSMB9, PSME1, PTDSS1, PTGDR2, PTGER2, PTGER4, PTH2R, PTK6, PTMA, PTP4A3, PTPN13, PTPN4, PTPRCAP, PTPRN2, PTTG1, PXN, PYHIN1, R3HDM4, RAB11FIP1, RAB5IF, RACK1, RALA, RAP1B, RASA3, RASGRP1, RASGRP2, RBL2, RBM39, RBM4, RBM8A, REL, REX1BD, REXO2, RGCC, RGL4, RGS1, RGS13, RGS16, RGS18, RGS19, RGS2, RGS9, RHOF, RHOG, RIPOR2, RNASEH2B, RNASET2, RNF10, RNF19A, ROMO1, RPL10, RPL10A, RPL11, RPL13, RPL13A, RPL18, RPL21, RPL22L1, RPL3, RPL35A, RPL36, RPL37A, RPL38, RPL39L, RPL4, RPL5, RPL6, RPL8, RPLP0, RPLP1, RPN2, RPS10, RPS12, RPS2, RPS24, RPS29, RPS3, RPS3A, RPS4X, RPS6, RPS6KA1, RPS8, RPSA, RRBP1, RTKN2, S100A10, S100A4, S100A6, S1PR1, S1PR4, SAMD3, SAMHD1, SARAF, SARDH, SAT2, SATB1, SAXO6, SBDS, SCAF11, SCAMP2, SCG2, SDC4, SDHA, SEC11A, SELPLG, SEM1, SERINC3, SERINC5, SERP1, SERPINB1, SERTAD1, SF3A1, SF3B1, SFMBT2, SFXN1, SH2D1A, SH2D2A, SH3BP5, SH3KBP1, SHISA5, SINHCAF, SIRAL2, SKAP2, SLA, SLA2, SLAMF1, SLC1A4, SLC25A3, SLC25A38, SLC25A43, SLC25A6, SLC3A2, SLC44A2, SLC66A3, SLC75A1, SLC7A5, SLF1, SLFN5, SMAP1, SMCHD1, SNED1, SNRPN, SNX10, SNX3, SNX5, SOD1, SORL1, SPCS1, SPOCK2, SPTAN1, SPTBN1, SQOR, SQSTM1, SREBF2, SRI, SRSF2, SRSF7, SSBP1, SSR1, SSR2, STING1, STK38, STK4, STN1, STOM, STT3A, STX11, SUN1, SUPT4H1, SUSD3, SYNJ2, SYNRG, SYTL1, SYTL2, TAF4B, TAF7, TAGLN2, TBXAS1, TCEAL8, TCF12, TCF25, TCF4, TCF7, TECR, TESPA1, TFAP2A, TFDP2, TFPT, TFRC, TGFB1, THAP4, THEMIS, THOC3, TIAL1, TIAM1, TIAM2, TIGIT, TIPE2, TKT, TLE5, TLK1, TM9SF2, TMA7, TMBIM1, TMED2, TMEM204, TMEM243, TMEM273, TMEM63A, TMF1, TMPO, TMSB4X, TMUB1, TNF, TNFAIP3, TNFAIP8, TNFRSF14, TNFRSF25, TNFSF10, TNFSF11, TNFSF14, TOMM7, TOX, TPM4, TPST2, TPT1, TRA2A, TRABD2A, TRADD, TRAF1, TRAF3IP3, TRAM1, TRAT1, TRIB2, TRMT112, TRPM4, TSHZ2, TSPAN13, TSPAN14, TSPAN32, TSPO, TSTD1, TTC29, TTC39C, TTLL7, TUBA1B, TUBA1C, TUBA4A, TUBB2A, TUBB4B, TXN, TXNIP, U2AF1L4, UBA3, UBB, UBC, UBE2J1, UBE2V1, UBL5, UBXN1, UBXN11, UBXN4, UPP1, UQCC2, USP15, USP3, USP46, UTRN, VAMP5, VCL, VIM, VMP1, VOPP1, VPS13C, VPS51, VSIR, WASF2, WDR41, WSB1, XBP1, XRN1, XRN2, YBX1, YME1L1, YWHAB, YWHAQ, ZAP70, ZBP1, ZBTB16, ZC3H12A, ZDHHC24, ZEB2, ZFAND2A, ZFAND5, ZFP36, ZFP36L1, ZFP36L2, ZG16B, ZNF655, ZNF80, ZNRF1
